Paper: PMC5803246
Source: Rummagene, which extracts columns of genes from supplementary tables. Genes are given as human symbols even where the study used another organism, and not in the table's order.

Column: 41598_2018_Article_20652.nxml--Gene
Caption: (Roche) in 10 µl of total reaction volume. Primer information is described in Table **4**  Primers used for qPCRAREGBDNFCKMEGFEGFRGATMGHRHPRT1IGF1IGF2IGFBP5IGF1RMRF4MSTNMYF5MYODMYOGMYOTPAX7PRKAA2SLNSORBS1
Genes (21): MYOT, IGF2, PAX7, MYF5, IGF1, BDNF, GHR, SORBS1, EGF, AREG, IGF1R, MYF6, IGFBP5, GATM, MYOG, SLN, CKM, MSTN, HPRT1, PRKAA2, MYOD1
